Paper: PMC10053546
Source: Rummagene, which extracts columns of genes from supplementary tables. Genes are given as human symbols even where the study used another organism, and not in the table's order.

Column: molecules-28-02844.nxml--ID
Caption: L. infantum identified following the approach described in the Methods section are provided in **Table 3**  Potential targets of compound 33 in L. infantumPGFSALDH2CPCAAPHDACCYPACYP2CYP5CYP6CYP40PPTPAH
Genes (7): ALDH2, PPIA, PAH, SERPINF2, HDAC9, AKR1C3, TBXAS1
